Paper: PMC6206277
Source: Rummagene, which extracts columns of genes from supplementary tables. Genes are given as human symbols even where the study used another organism, and not in the table's order.

Column: fcell-06-00146.nxml--Protein
Caption: The initial molecular steps in autophagosome biogenesis are determined by three mains complexes: ULK**1**  Main molecules involved in the initial steps of mammalian autophagosome biogenesismTORRAPTORDEPTORPRAS40mLST8AMPKp62ULK1ATG13FIP200ATG101BECN1Vps15Vps34ATG14LUVRAGKAP-1DAPKCUL3KLHL20VMP1EP300DFCP1WIPI2bATG12ATG5ATG16LATG7ATG10ATG3LC3SIRT1ATG4BATG9AEsyt 1, 2, 3AP-4Sar1Sec 13, 23, 24, 31Rab11AAMBRA1TRAF6
Genes (29): AKT1S1, AMBRA1, ATG10, ATG101, ATG12, ATG13, ATG14, ATG16L1, ATG3, ATG4B, ATG5, ATG7, ATG9A, BECN1, CUL3, DAPK1, DEPTOR, EP300, KLHL20, MAP1LC3A, PIK3C3, RB1CC1, SIRT1, TFAP4, TRAF6, ULK1, UVRAG, VMP1, ZFYVE1
